Paper: PMC12396439
Source: Rummagene, which extracts columns of genes from supplementary tables. Genes are given as human symbols even where the study used another organism, and not in the table's order.

Column: main.nxml-Table_2-Gene
Genes (27): PDE3A DNAI7 ETFRF1 IFT140 CHD7 DERA KLHL2 ZNF827 HIPK2 FHOD3 SSPN IAPP IRX2 CALD1 SLIT3 STRAP PLCZ1 LMO3 SLCO1A2 SLCO1C1 CAPZA3 ADGRL4 SOX5 PLEKHA5 AKR1B1 SLCO1B3 PYROXD1

Column: main.nxml-Table_3-Gene
Genes (39): NTNG1 FGFR1OP2 STXBP5L MRPS9 SPX KLHDC2 ADGRD1 ARHGAP42 ZNF341 CHTF8 EP300 TM7SF3 ERC1 IRAG2 TCF25 UTP4 SH3RF1 SPATA17 ROBO2 NRXN3 MC1R SCUBE2 PPP1R9A CACNA1C DENND2B TUBB3 HAS3 SLC25A47 STX2 SLC25A40 NR5A2 GBE1 PCOLCE2 SNTB2 DBF4 ABI2 NEMF TFDP2 TLL1

Column: main.nxml-Table_4-Gene
Genes (17): GRM5 PDE3A COL3A1 TRAF5 GABRB3 ESRRG RYR2 RD3 OSBPL5 NOX4 WDR75 TYR ASCC3 EYA2 SHLD2 GRIK2 IGSF21
